Source: Rummagene, which extracts columns of genes from supplementary tables. Genes are given as human symbols even where the study used another organism, and not in the table's order.

Genes (29): GPR55, GPR19, FFAR2, OXGR1, FFAR1, ADGRA2, LGR4, ADGRA3, LGR5, GPR155, GPR39, GPRC5C, ADGRG1, GPR137B, TM7SF3, GPR35, GPR61, FFAR4, ADRB2, GPR151, GPR22, TPRA1, GPR85, CMKLR2, APLNR, GPR18, PROKR1, GPR88, TM7SF2
Column: fcell-10-1041930.nxml--Unnamed_0
Caption: We have first tested which GPCRs are expressed in enterocytes (**Table 1**)  GPCRs whose expression was detected in mouse proximal duodenal mucosal scrapings or in the intestinal STC-1 cell line cultured in medium with 5 or 25 mM glucose for the last 24 hMouse mucosal scrapings5-HT1b5-HT3aADRB2AGTRL1ATIIRcelsr3GPR1GPR120GPR125GPR151GPR18GPR19GPR22GPR35GPR39GPR40GPR43GPR48GPR49GPR55GPR56GPR61GPR73GPR80GPR85GPR88GPRC5CPGR22prosta E4RDC1TEM5TM7SF1TM7SF2TM7SF3TPRA40

Paper: PMC9869975
